Gene lists read by software from the paper's tables and supplementary files (Rummagene). Names were converted to human gene symbols, whatever the organism studied; row order is not kept.

Genes (5): CPS1, CRHR1, EDN1, EPAS1, TTLL3
Column: tp-12-01-1.nxml--Gene_Chr

Paper: PMC9926135
